Paper: PMC10330916
Source: Rummagene, which extracts columns of genes from supplementary tables. Genes are given as human symbols even where the study used another organism, and not in the table's order.

Column: v319.xml-Table_1-Gene
Genes (5): TH, DRD1, GAPDH, DRD2, PPIA
